Paper: PMC9491006 (part 2 of 3)
Gene lists read by software from the paper's tables and supplementary files (Rummagene). Names were converted to human gene symbols, whatever the organism studied; row order is not kept.

Column: 13148_2022_1333_MOESM12_ESM.xlsx-PC3-3D-UP-Supplemental_Table_4B_DEGs_of_up-regulated_in_3D-cultured_cells_of_PC3_P-value_0_05
Caption: in the 3D-cultured 22RV1 and PC3 cells compared with 2D controls, respectively (Additional file **12**)  Additional file12: Table S4. Analysis of hMeDIP-seq and RNA-seq data of prostate cancer cells
Genes (2120): AAK1, ABCA1, ABCA2, ABCA7, ABCB11, ABCC1, ABCC3, ABHD12, ABHD17C, ABHD2, ABL1, ABR, ABTB2, ABTB3, ACADS, ACADVL, ACAT2, ACER3, ACKR3, ACOT11, ACOT8, ACOX1, ACOX2, ACP2, ACP3, ACSF2, ACSS2, ACTMAP, ACTN1, ACTN4, ACTR1B, ACVR1, ADAM12, ADAM15, ADAM19, ADAM8, ADAR, ADCY6, ADCY7, ADD1, ADD3, ADGRE5, ADGRF1, ADGRG1, ADGRG6, ADI1, ADIPOR1, ADM, ADORA1, ADPRH, ADPRHL1, AFAP1, AFF1, AFF4, AGAP1, AGO4, AGPAT2, AGPAT3, AGR2, AGRN, AHDC1, AHNAK, AIFM2, AJM1, AK4, ALAD, ALDOA, ALK, ALKBH5, ALPK3, AMIGO2, AMPD3, AMZ1, ANGPTL4, ANKRD37, ANKRD52, ANKRD9, ANKZF1, ANO1, ANO7, ANO8, ANPEP, ANTXR2, ANXA11, AP1B1, AP1M2, AP2A1, AP2A2, AP2B1, AP2M1, AP5B1, AP5S1, APAF1, APBA2, APH1B, APLN, APLP2, APOBEC3F, APOBEC3G, APOBEC3H, APOL2, APOLD1, AQP3, ARAF, ARAP1, ARAP3, ARF1, ARF6, ARFGEF3, ARHGAP27, ARHGAP31, ARHGAP32, ARHGAP35, ARHGAP45, ARHGEF10L, ARHGEF11, ARHGEF16, ARHGEF2, ARHGEF37, ARHGEF7, ARID1A, ARID1B, ARID3A, ARID5A, ARID5B, ARL14, ARLN, ARMC5, ARNT, ARNT2, ARRB1, ARRDC2, ARRDC3, ARSA, ARSB, ARSD, ARSJ, ARTN, ASB2, ASPH, ASS1, ATF6B, ATG13, ATG16L1, ATG2A, ATG9A, ATL3, ATN1, ATOSB, ATP13A1, ATP1A1, ATP1B1, ATP2A2, ATP2B4, ATP6AP1, ATP6V0D1, ATP7A, ATP8B3, ATP9A, ATRN, ATXN1, ATXN7L3, B3GALNT1, B3GNT2, B3GNT3, B3GNT9, B4GALNT1, B4GALNT2, B4GALT1, B4GALT5, B4GALT7, B4GAT1, BACE1, BACH1, BAHCC1, BAMBI, BANP, BARX2, BAZ2A, BCAN, BCAP31, BCAR1, BCAR3, BCAS3, BCKDHB, BCKDK, BCL10, BCL3, BCL9, BCL9L, BCOR, BCORL1, BHLHE40, BHLHE41, BICDL1, BID, BIK, BLCAP, BLTP2, BMF, BMP1, BMPR2, BNIP3, BNIP3L, BOC, BORCS5, BPNT2, BRD1, BRD3, BRD4, BRPF3, BSDC1, BSG, BSPRY, BTBD2, BTBD9, BTG1, BZW1, C11orf71, C11orf86, C17orf58, C1QTNF1, C1RL, C20orf96, C22orf23, C2orf72, C3, C4orf36, C5orf15, C5orf52, C6orf132, C6orf89, C8orf58, C8orf82, C9orf152, CA5B, CA9, CABIN1, CABLES2, CACFD1, CACNA1S, CALB1, CALCOCO1, CALHM3, CALR, CAMK1D, CAMK2N1, CAMSAP3, CAMTA2, CANT1, CANX, CAPG, CAPN1, CAPN2, CAPN8, CAPNS1, CAPS, CARD10, CARD6, CARHSP1, CASKIN1, CASKIN2, CASP14, CASP2, CAST, CASZ1, CAT, CBFA2T2, CBFA2T3, CBL, CBLN3, CBX2, CBX5, CBX6, CBX7, CBX8, CCDC102A, CCDC106, CCDC120, CCDC22, CCDC69, CCDC92, CCL28, CCN2, CCN4, CCNA1, CCNG2, CCNI, CCNJL, CCNY, CCR3, CCSAP, CD109, CD151, CD276, CD44, CD46, CD58, CD63, CD81, CD9, CDC42BPB, CDC42BPG, CDC42EP1, CDC42EP2, CDC42EP4, CDC50A, CDCP1, CDH1, CDH3, CDK19, CDK2AP1, CDK2AP2, CDKN1B, CDKN2C, CDON, CDS2, CDYL2, CEBPB, CEBPD, CELSR1, CELSR2, CEMIP, CEP250, CES2, CFAP20DC, CFAP410, CFAP44, CFAP96, CFD, CFLAR, CGGBP1, CHD2, CHD3, CHD6, CHMP3, CHMP4B, CHPF, CHPF2, CHST12, CHST15, CHSY1, CHTF8, CIB1, CIC, CILK1, CIMAP1B, CITED2, CLASP1, CLBA1, CLCN3, CLDN3, CLDN4, CLIC3, CLIP2, CLK2, CLK3, CLMB, CLPB, CLPTM1, CLSTN1, CLSTN3, CMTM3, CNKSR1, CNNM2, CNOT12, CNOT3, CNOT8, CNPPD1, CNPY3, COL13A1, COL17A1, COL1A1, COL2A1, COL4A2, COL4A4, COL4A5, COL4A6, COL5A2, COL6A1, COL6A2, COL6A3, COL7A1, COL9A3, COMT, COPA, COPG1, COQ8B, CORO1B, CORO2A, CPAMD8, CPEB4, CPLX1, CPNE1, CPNE2, CPOX, CPTP, CRABP2, CRB3, CREB3, CREB3L2, CREBBP, CREG2, CRIP2, CRKL, CROCC, CRTC1, CRTC2, CRYBG2, CSF3, CSGALNACT1, CSNK1G2, CSRNP1, CSRP1, CSRP2, CST3, CSTB, CTDP1, CTDSP1, CTDSP2, CTF1, CTHRC1, CTNND1, CTTNBP2NL, CUEDC1, CUL7, CUX1, CXCL5, CXXC5, CYB561, CYB5D2, CYB5R2, CYB5R3, CYBC1, CYP20A1, CYP26B1, CYTH2, CYTH4, DAAM1, DAB2IP, DAG1, DAPK2, DAPK3, DARS1, DAZAP2, DBNL, DCAF11, DCAF5, DCAKD, DCTN1, DDA1, DDOST, DDR1, DDX17, DDX6, DEGS1, DEGS2, DENND1C, DENND2B, DENND4B, DENND4C, DGCR2, DHCR24, DHCR7, DHRS13, DHRS9, DHX8, DIPK2A, DISP1, DISP2, DLG3, DLGAP4, DMBT1, DMPK, DMTN, DNAH11, DNAJB2, DNAJC16, DNAJC22, DNAJC5, DNER, DNM2, DNMT3A, DNTTIP1, DOCK5, DOP1B, DOT1L, DPCD, DPF2, DPP3, DPY19L1, DPYSL2, DPYSL4, DRAM1, DRC9, DSC2, DTNA, DTX4, DUSP16, DUSP3, DUSP4, DUSP6, DVL3, DYNC1H1, DYNC2I1, DYRK1B, EBP, ECE1, ECH1, ECM1, EDEM1, EDN1, EEIG1, EEPD1, EFCAB3, EFHD2, EFNA3, EFNB1, EFNB2, EGLN1, EGLN3, EGR1, EGR2, EHBP1L1, EIF2AK3, EIF4EBP2, ELF1, ELF3, ELK1, EMC10, EMP1, EMP2, EMP3, ENC1, ENO1, ENO2, ENSA, ENTPD6, EP300, EPAS1, EPB41L1, EPC1, EPHA1, EPHA2, EPHB3, EPHB4, EPHX1, EPN1, EPN2, EPN3, EPOR, EPS8L1, ERAP1, ERBB2, ERBB3, ERGIC1, ERGIC3, ERMP1, ERO1A, ERRFI1, ESPN, ESR2, ESYT1, ESYT2, ETV1, ETV6, EVPL, EXOC7, F11R, F2RL1, F3, F5, FA2H, FAABTP, FABP6, FADS2, FAM107B, FAM110A, FAM110C, FAM114A1, FAM131B, FAM13A, FAM162A, FAM168A, FAM174A, FAM177B, FAM193A, FAM20C, FAM219A, FAM222B, FAM3A, FAM43A, FAM89B, FANK1, FASN, FBN1, FBP1, FBRS, FBXL17, FBXL18, FBXL19, FBXO27, FBXO32, FBXO33, FBXO34, FBXO42, FBXO46, FBXW5, FCGBP, FDFT1, FDPS, FEM1C, FERMT1, FGB, FGFRL1, FHIP1A, FICD, FIZ1, FKBP10, FKBP15, FKBP8, FKBP9, FKRP, FLNB, FLOT2, FMN1, FMNL1, FN1, FNDC11, FNDC3B, FOSL2, FOXA1, FOXC1, FOXL1, FOXO4, FOXP1, FOXP4, FRK, FRMD4B, FRRS1, FRY, FSCN1, FSCN2, FUCA1, FURIN, FUT3, FXYD3, FZD1, FZD4, FZD7, FZD8, FZR1, G6PC3, G6PD, GAA, GAB1, GABPB2, GABRA2, GALNS, GALNT6, GANAB, GAPDH, GAREM1, GARRE1, GAS2L1, GATA2, GATA3, GATAD2B, GBA1, GBA2, GBE1, GBF1, GBP2, GBP3, GCN1, GDE1, GDI1, GDPD5, GGCX, GGT1, GLB1, GLG1, GLI3, GLIS3, GLTP, GM2A, GMEB2, GMIP, GNA14, GNAI2, GNAS, GNB1, GNB2, GOLGA1, GOLGA2, GOLGA3, GOLM2, GOLPH3, GOLPH3L, GPC1, GPI, GPNMB, GPR107, GPR108, GPR137, GPR161, GPR37, GPR37L1, GPRC5A, GPRC5C, GPT2, GPX3, GPX4, GRAMD1B, GRAMD4, GRB10, GRB7, GRHL2, GRHL3, GRID2, GRK2, GRM4, GRN, GSE1, GSN, GSR, GSTZ1, GTF2IRD2B, GTF3C1, GTSE1, GUCY2D, GXYLT2, GYS1, H1-0, H2AC6, H2BC12, H3C10, H3C6, H4C8, H4C9, H6PD, HACL2, HAS2, HAS3, HBP1, HCAR1, HCFC1, HCN3, HDAC1, HDAC4, HDAC7, HDLBP, HEBP2, HECTD4, HELZ, HELZ2, HEPHL1, HERC3, HES1, HEXIM1, HEY1, HGSNAT, HHIPL2, HID1, HIF1AN, HIPK1, HIPK2, HIPK3, HIVEP2, HIVEP3, HK1, HK2, HM13, HMG20B, HMGCL, HMGCR, HMGCS1, HNMT, HOMEZ, HOXA11, HOXA13, HOXA9, HOXB13, HOXB2, HPCAL1, HPGD, HR, HS3ST1, HS6ST2, HSD17B7, HSH2D, HSPA8, HSPG2, HYAL3, HYOU1, IBA57, ICAM1, ID1, ID3, IDH1, IDH3G, IDS, IDUA, IER2, IFNGR2, IFT172, IGF1R, IGF2BP3, IGF2R, IGFBP4, IGFBP6, IGSF3, IGSF9, IL10RB, IL11, IL17RA, IL17RC, IL1RN, IL20RA, IL23A, IL2RG, IL32, IL4R, ILDR1, INAVA, INCENP, INF2, ING1, ING4, INHA, INO80D, INPP5A, INPPL1, INSIG1, INSIG2, INSL3, INTS1, INTS3, IP6K1, IP6K2, IPMK, IPO13, IQANK1, IQCE, IQCJ-SCHIP1, IQCN, IQGAP3, IQSEC2, IRF2, IRF2BP2, IRF2BPL, IRF6, IRF7, IRS2, ISG20, ISLR2, ITGA1, ITGA2, ITGA3, ITGB2, ITGB4, ITGB5, ITGB6, ITM2B, ITPKB, ITPR1, ITPR3, ITPRIP, JADE2, JARID2, JMJD6, JMJD8, JOSD1, JOSD2, JPH2, JSRP1, JUN, JUND, JUP, KANK1, KANK2, KANSL1, KAT2B, KAT5, KAT6B, KAT7, KATNAL1, KATNIP, KCNC3, KCNK1, KCNK3, KCNMA1, KCNN4, KCTD11, KCTD15, KCTD2, KDELR1, KDM2A, KDM2B, KDM3A, KDM3B, KDM4A, KDM4B, KDM4C, KDM5B, KDM5C, KDM6B, KEAP1, KHNYN, KIAA0040, KIAA0319, KIAA0319L, KIAA0513, KIAA1217, KIAA1549, KIAA1671, KIAA2013, KIF13A, KIF13B, KIF3C, KLC4, KLF10, KLF11, KLF12, KLF13, KLF4, KLF5, KLF6, KLF7, KLHDC9, KLHL3, KLHL42, KMT2A, KMT2D, KPNA7, KRCC1, KRT15, KRT19, KRT32, KRT8, KXD1, L1CAM, LAMA3, LAMA5, LAMB2, LAMB3, LAMC1, LAMC2, LAMP1, LAMP2, LAPTM5, LASP1, LCOR, LDB3, LDHA, LDLR, LDLRAP1, LFNG, LGALS1, LGALS3BP, LIMCH1, LIMD1, LIMK1, LLGL1, LLGL2, LMAN2, LMF2, LMLN, LMNA, LMTK2, LMTK3, LNPK, LONP1, LOX, LOXL1, LOXL2, LPAR2, LPAR5, LPCAT1, LPIN1, LPIN2, LPIN3, LPO, LRATD1, LRATD2, LRCH3, LRCH4, LRFN3, LRIG1, LRP1, LRP10, LRP5, LRPAP1, LRRC31, LRRC66, LRRC8A, LSR, LSS, LTBP2, LTBP3, LUZP1, LY6E, LYPD1, LYPD3, LZTS2, MACO1, MACROH2A1, MADD, MAFF, MAGED1, MAGIX, MAGT1, MAL2, MALL, MAML1, MAML2, MAN1A1, MAN1B1, MAN2B1, MAN2B2, MANBA, MANSC1, MANSC4, MAP1S, MAP2K1, MAP3K11, MAP3K12, MAP3K6, MAP3K9, MAP7D2, MAPK13, MAPK1IP1L, MAPK3, MAPK7, MAPK8IP3, MARCKS, MARCKSL1, MARF1, MARK2, MARVELD1, MARVELD2, MAST4, MATCAP1, MAU2, MAVS, MB, MBD3, MBD5, MBD6, MBOAT7, MBTPS1, MCF2L2, MCL1, MDFIC, MECP2, MED12, MED15, MED16, MED18, MED24, MED25, MEF2D, MEFV, MEGF8, MEIS2, MEPCE, MEX3D, MFSD1, MFSD6, MGAT5, MGRN1, MGST3, MIB2, MICALL1, MICALL2, MIDEAS, MIDN, MILR1, MIMS1, MINDY1, MINDY2, MINK1, MISP, MISP3, MKNK2, MKRN1, MKRN2OS, MLEC, MLLT3, MLLT6, MLPH, MLXIP, MMAB, MMD, MMP13, MMP14, MMP9, MNMIP1, MNT, MOAP1, MOB3A, MORC2, MOSPD3, MOV10, MPI, MPRIP, MPZL1, MPZL2, MRTFB, MSANTD3, MSMO1, MSN, MSRA, MSRB1, MST1R, MT-ATP6, MT-CO1, MT-CO3, MT-CYB, MT-ND1, MT-ND4, MT-ND5, MT-ND6, MT2A, MTCL2, MTHFR, MTMR11, MTRFR, MUC1, MUC2, MUC5AC, MUC5B, MUC6, MUL1, MVD, MVK, MVP, MXD4, MXI1, MYD88, MYH15, MYL6, MYO18A, MYO1C, MYO1E, MYO9B, NAALADL2, NAB2, NADSYN1, NARF, NBR1, NCCRP1, NCKAP5, NCKAP5L, NCKIPSD, NCOA1, NCOA2, NCOA5, NCOA6, NCOR2, NCSTN, NDRG1, NDST1, NEBL, NECAP2, NECTIN1, NECTIN2, NECTIN4, NEFL, NET1, NFATC2, NFATC4, NFE2L1, NFIL3, NFIX, NFKB2, NFKBIA, NFKBIZ, NFRKB, NFYC, NGEF, NHERF2, NHSL1, NHSL3, NIBAN2, NIM1K, NIPAL3, NKIRAS2, NLGN2, NLRX1, NMNAT2, NOL3, NOMO1, NOMO2, NOMO3, NOTCH2, NOTCH3, NOX5, NPAS2, NPC1, NPEPPS, NPTN, NPTXR, NR1D1, NR1H2, NR1H3, NR2F1, NR2F2, NR3C1, NRBP1, NRP1, NSDHL, NSF, NTSR1, NUAK2, NUCB1, NUDT18, NUDT22, NUMA1, NUMB, NUMBL, NUP210, NWD1, NYNRIN, OBSCN, OBSL1, OCLN, OGFOD3, OGFR, OLFML2A, OPA3, OPTN, ORAI2, OSCP1, OSMR, OSR1, OSTF1, OTUB1, OTUD5, OVOL1, P2RX4, P2RY2, P2RY6, P4HA1, P4HA2, P4HB, PACS1, PACSIN2, PADI1, PADI2, PADI3, PADI4, PAFAH2, PAG1, PAK4, PAM, PAN2, PANX1, PAPSS2, PARP10, PARP3, PARVA, PATL1, PBRM1, PBX1, PBXIP1, PC, PCDH1, PCDH7, PCDHB2, PCGF3, PCIF1, PCNT, PCNX3, PCSK1N, PCSK9, PCYOX1, PCYT1A, PCYT2, PDCL, PDE4B, PDGFA, PDGFB, PDGFC, PDIA3, PDK1, PDK3, PDK4, PDPK1, PDXK, PDZD2, PER1, PERP, PEX11A, PFKFB3, PFKFB4, PFKL, PFKP, PFN1, PGAM1, PGAP3, PGD, PGK1, PGM1, PGPEP1, PHACTR4, PHC2, PHF12, PHF2, PHF21A, PHLDA1, PHLPP1, PHPT1, PI4KA, PI4KB, PIAS2, PIAS3, PIEZO1, PIGO, PIGT, PIGV, PIH1D1, PIK3C2B, PIK3R3, PIP5K1C, PITPNM1, PITPNM2, PKDCC, PKIA, PKIB, PKM, PKNOX1, PKP2, PKP3, PLA2G4A, PLA2G4D, PLAUR, PLBD2, PLCD1, PLCH2, PLD1, PLD3, PLEC, PLEKHA2, PLEKHA6, PLEKHA7, PLEKHA8, PLEKHB1, PLEKHF1, PLEKHG1, PLEKHG2, PLEKHG3, PLEKHG5, PLEKHG6, PLEKHH1, PLEKHM1, PLEKHM3, PLIN2, PLIN3, PLIN4, PLIN5, PLOD1, PLOD2, PLP2, PLPP3, PLTP, PLXNA1, PLXNA2, PLXNA3, PLXNB1, PLXNB2, PLXNB3, PML, PNMA1, PNPLA2, PNPLA6, POFUT4, POGLUT3, POGZ, POLM, POM121, POM121C, POMGNT1, POR, PPARD, PPDPF, PPFIA4, PPFIBP1, PPL, PPME1, PPP1CA, PPP1R13B, PPP1R13L, PPP1R16A, PPP1R3B, PPP1R3G, PPP1R9B, PPP2R1A, PPP2R5B, PRAC2, PRAG1, PRDM10, PRDM8, PRKAA2, PRKACA, PRKAR1A, PRKAR1B, PRKCA, PRKCD, PRKCSH, PRKD2, PRMT2, PRMT2IP, PROM2, PRPF8, PRR12, PRR15, PRR36, PRRC2A, PRRC2B, PRRG4, PRRT3, PRSS16, PRSS23, PSAP, PSD4, PSKH1, PSMC4, PSPN, PTAFR, PTCH1, PTGES, PTGFR, PTGS2, PTK6, PTMS, PTPA, PTPN14, PTPN21, PTPN23, PTPN6, PTPN9, PTPRB, PTPRE, PTPRN, PTPRR, PTPRS, PTPRU, PTRHD1, PTTG1IP, PXDN, PYGB, PYGL, QRFP, QSOX1, RAB11B, RAB20, RAB22A, RAB2B, RAB3D, RAB40C, RAB5B, RAB6A, RAB8B, RABEP2, RABGGTA, RAC1, RAC2, RAI1, RALB, RALGAPA2, RALGDS, RANBP10, RAP1GAP, RAP2A, RAP2B, RARA, RARG, RARRES1, RASD1, RASL11A, RASSF2, RASSF4, RASSF7, RAVER1, RB1, RBBP8NL, RBFOX2, RBM15B, RBM22, RBM23, RBM33, RBM47, RBPJ, RCAN3, RCOR1, RELA, RELT, RERE, RETREG2, RETREG3, RETSAT, RFX1, RGL3, RGP1, RGS12, RHBDD2, RHOB, RHOC, RHOF, RHOV, RHPN2, RIC1, RIC8B, RIMKLA, RIN2, RIN3, RINL, RIPK4, RNASEL, RNF10, RNF122, RNF123, RNF130, RNF145, RNF187, RNF19A, RNF208, RNF214, RNF215, RNF223, RNF24, RNF40, RNF43, RNPEP, RNPEPL1, RPAP1, RPE65, RPH3AL, RPL10, RPN1, RPN2, RPTOR, RRAGA, RRBP1, RREB1, RSBN1, RSPH3, RTL6, RTL8A, RTL8C, RTN3, RTN4RL2, RUNDC1, RUNX1, RUNX2, RYBP, S100A10, S100A13, S100A16, S100A6, S100A8, S100A9, SACK1A, SACK1F, SACK1H, SALL2, SAMD4A, SAMD4B, SAMTOR, SAP30, SAP30L, SARAF, SAV1, SBF1, SBK1, SC5D, SCAF1, SCAMP2, SCAMP4, SCAND1, SCAP, SCARB1, SCARB2, SCD, SCN4B, SCNN1A, SCNN1B, SCNN1G, SCPEP1, SDC4, SDCBP, SEC16A, SEC24C, SEC61A1, SELENBP1, SELENON, SEMA3B, SEMA3C, SEMA3F, SEMA4A, SEMA4B, SEMA4C, SEMA5B, SEMA6B, SEMA7A, SEPTIN9, SERINC2, SERINC3, SERINC5, SERPINB1, SERPINB6, SERPINB8, SERPINE2, SERPINH1, SERTAD1, SERTAD2, SERTAD3, SERTAD4, SETD1B, SEZ6L2, SF3A1, SFXN3, SGCB, SGK1, SGPL1, SGSM2, SH2B2, SH3BGRL3, SH3BP5L, SH3PXD2A, SH3RF3, SHANK2, SHB, SHC1, SHC4, SHH, SHISA3, SHISA5, SHROOM1, SHROOM2, SHROOM3, SIAH2, SIDT2, SIK2, SIL1, SIPA1L1, SIRPA, SIRT2, SIRT6, SKAP2, SKI, SLAMF9, SLC11A1, SLC12A2, SLC12A5, SLC12A6, SLC16A2, SLC16A3, SLC17A5, SLC20A1, SLC22A23, SLC25A1, SLC25A23, SLC25A36, SLC25A45, SLC26A6, SLC27A3, SLC29A4, SLC2A1, SLC2A10, SLC2A6, SLC35B2, SLC35C1, SLC35E2B, SLC35F5, SLC37A1, SLC38A10, SLC39A1, SLC39A11, SLC41A1, SLC43A3, SLC45A1, SLC45A3, SLC45A4, SLC4A11, SLC50A1, SLC67A1, SLC6A8, SLC75A1, SLC7A8, SLC9A1, SLC9A7, SLC9D1, SLCO4A1, SLFN11, SLITRK6, SLPI, SMARCD1, SMIM14, SMIM24, SMOX, SMPD1, SMTN, SND1, SNORC, SNTB1, SNX21, SNX33, SOCS3, SOD2, SOD3, SORBS3, SORL1, SORT1, SOWAHB, SOX13, SOX21, SOX30, SOX4, SOX7, SP1, SPACA9, SPAG4, SPATA20, SPDEF, SPINT1, SPIRE2, SPOCK1, SPPL2A, SPRED2, SPRED3, SPRING1, SPRY1, SPRY2, SPRY4, SPTAN1, SPTBN1, SPTBN2, SPTLC3, SPTSSB, SQLE, SQSTM1, SRC, SRCIN1, SRD5A3, SREBF1, SREBF2, SRMS, SRPX2, SRRM2, SS18, SSPN, SSR2, SSTR1, ST14, ST3GAL1, ST6GAL2, ST6GALNAC1, STARD4, STAT2, STAT6, STAU1, STC1, STEAP2, STING1, STK10, STK11IP, STK35, STK36, STMN3, STRA6, STS, STT3A, STX1A, STXBP1, STXBP2, SUFU, SULF2, SULT2B1, SUMF1, SUMO3, SUN1, SUN2, SUPT6H, SURF4, SVIL, SYDE1, SYK, SYNGR2, SYNPO, SYNRG, SYT12, SYT17, SYT9, SYTL1, SZT2, TACSTD2, TADA3, TAF9B, TAGLN2, TANC2, TAOK2, TBC1D10A, TBC1D10B, TBC1D17, TBC1D2, TBC1D22A, TBC1D2B, TBC1D5, TBC1D9B, TBCC, TBL1X, TBX3, TCAF2, TCAIM, TCF7L2, TCP11L2, TCTA, TEAD2, TEAD3, TECPR1, TECR, TEF, TENM4, TENT5A, TENT5C, TEP1, TESK1, TFAP2A, TFE3, TFF1, TFF2, TGFA, TGFB1, TGFBI, TGFBR1, TGIF1, TGOLN2, THNSL2, THSD4, TICAM1, TINF2, TJAP1, TJP2, TJP3, TKFC, TLE1, TLE3, TLE5, TLE6, TLN1, TLNRD1, TM4SF1, TM7SF2, TM7SF3, TM9SF2, TM9SF4, TMBIM6, TMC1, TMC6, TMC8, TMCC2, TMEM107, TMEM123, TMEM127, TMEM131, TMEM132A, TMEM134, TMEM145, TMEM158, TMEM165, TMEM184A, TMEM184B, TMEM214, TMEM219, TMEM254, TMEM39B, TMEM45A, TMEM45B, TMEM51, TMEM53, TMEM63A, TMEM63B, TMEM87B, TMEM92, TMEM94, TMT1A, TMUB2, TMX4, TNC, TNFAIP1, TNFAIP2, TNFAIP3, TNFAIP8, TNFRSF10C, TNFRSF14, TNFRSF1A, TNFRSF21, TNFSF14, TNFSF15, TNIK, TNIP1, TNK1, TNKS2, TNNT1, TNRC18, TNRC6B, TNS2, TNS3, TNS4, TOB1, TOB2, TOM1, TOM1L2, TOR4A, TPBG, TPCN1, TPGS2, TPI1, TPM4, TPP1, TPRG1L, TRADD, TRAFD1, TRANK1, TRAPPC5, TREM1, TRERF1, TRIB1, TRIB2, TRIM2, TRIM38, TRIM41, TRIM44, TRIM5, TRIM62, TRIM69, TRIM8, TRIOBP, TRIP6, TRPT1, TRPV4, TSC2, TSC22D1, TSC22D3, TSC22D4, TSEN34, TSKU, TSPAN1, TSPAN15, TSPAN3, TSPAN31, TSPAN6, TSPAN9, TST, TTYH3, TUBA1A, TUBGCP2, TULP3, TWF2, TWSG1, TXNDC15, TXNIP, TYMP, U2AF2, UAP1L1, UBA1, UBAC2, UBALD2, UBE2O, UBE2R2, UBE2Z, UBE3B, UBFD1, UBR4, UBXN10, UBXN6, UCN2, UHMK1, UNC13D, UNC45A, UNK, UNKL, UPK2, UPRT, USF2, USP11, USP12, USP19, USP22, USP28, USP5, USP54, VASP, VAV3, VCL, VEGFA, VEGFC, VEZF1, VGF, VGLL4, VIM, VLDLR, VOPP1, VPS13D, VPS37B, VPS37C, VPS37D, VPS39, VPS51, VRK3, VSIG10, VSTM2L, WASF2, WASHC3, WASL, WBP1L, WBP2, WDFY3, WDR13, WDR45, WDR54, WDTC1, WFDC10B, WFDC3, WFS1, WIPF2, WIPI2, WNK4, WNT5A, WNT9A, WSB1, WT1, WWC3, WWTR1, XPNPEP1, XPNPEP3, XXYLT1, XYLT2, YAP1, YEATS2, YIPF1, YPEL1, ZBTB17, ZBTB25, ZBTB38, ZBTB4, ZBTB46, ZBTB7A, ZBTB7B, ZBTB7C, ZC2HC1C, ZC3H12A, ZC3H12C, ZC3HAV1, ZCCHC24, ZCCHC3, ZDHHC12, ZDHHC16, ZDHHC20, ZDHHC3, ZDHHC5, ZDHHC9, ZER1, ZFAND5, ZFAT, ZFHX3, ZFP36, ZFP36L1, ZFTA, ZFYVE1, ZKSCAN1, ZKSCAN3, ZKSCAN5, ZMIZ1, ZMIZ2, ZMYM3, ZMYND8, ZNF160, ZNF185, ZNF217, ZNF219, ZNF282, ZNF319, ZNF358, ZNF362, ZNF384, ZNF395, ZNF414, ZNF425, ZNF436, ZNF467, ZNF469, ZNF532, ZNF579, ZNF592, ZNF608, ZNF609, ZNF610, ZNF628, ZNF646, ZNF672, ZNF687, ZNF703, ZNF707, ZNF71, ZNF792, ZNF827, ZNF865, ZNHIT1, ZNRF1, ZSCAN22, ZSCAN5A, ZSWIM1, ZSWIM4, ZSWIM5, ZSWIM8, ZXDB, ZYX

Column: 13148_2022_1333_MOESM12_ESM.xlsx-GSVA_score_of_cancer_cells-Supplemental_Table_4D_Signature_of_correspond_gene_lists_of_3D-cultured_cells
Caption: in the 3D-cultured 22RV1 and PC3 cells compared with 2D controls, respectively (Additional file **12**)  Additional file12: Table S4. Analysis of hMeDIP-seq and RNA-seq data of prostate cancer cells
Genes (169): ACAP2, ACVR2A, ADNP, AFDN, AGAP1, AGO2, AHCTF1, ALMS1, APC, AR, ARFGEF3, ARID4B, ASAP1, ASAP2, ATAD2, ATXN10, ATXN7L1, CAND1, CCDC6, CD2AP, CEP192, CEP350, CHKA, CHORDC1, CLMN, CLTC, CNBP, CNOT8, COL14A1, CPSF6, CWC22, CWF19L2, DDHD1, DDX6, DEK, DYRK2, EIF2AK2, EMB, EPC1, EPG5, FAM117B, FAM168B, FBXO28, FCHSD2, FHIP1A, FHIP2A, FNIP2, GABPB2, GFPT1, GNB4, GNPTAB, GPATCH2, GSK3B, GTF2H3, GUCY1A2, HIVEP1, HOOK3, IFRD1, IL1RAP, INTS7, INTS8, IPO7, KITLG, KMT2C, LIMCH1, LIN54, LIN7A, LONP2, LRP12, LUC7L3, MACIR, MATR3, MBNL1, MED13L, MEF2A, METAP2, MFSD8, MLLT3, MON2, MSL2, NAP1L1, NBPF1, NCOR1, NFXL1, NIPA2, NUCKS1, NUP50, NVL, ODR4, OSBPL3, OTUD4, PAFAH1B1, PANK3, PAPOLA, PCNT, PDE8A, PEX5L, PIK3C3, PLEKHA1, PNPT1, PPP1CB, PRKAA1, PRKG1, PRRC1, PSD3, PTBP2, PTBP3, PTGES3, PTPN12, PTPN13, RAB39A, RAD21, RALGPS2, RASA2, RASAL2, RBM39, RHOU, RIC1, RMI1, SEC23IP, SHQ1, SKAP2, SKIC3, SLC25A24, SLC25A36, SLC30A1, SLC4A4, SMCHD1, SORT1, SP3, STEAP2, STON2, STRBP, STX3, SYNJ1, TAF2, TARBP1, TBC1D8, TBCEL, TBL1XR1, TCEA1, TM9SF3, TMEM106B, TMPO, TPP2, TRA2A, TRAPPC6B, TRIM36, TRIP12, TSC22D1, TSEN15, TTC13, TTC27, TXNRD1, UACA, UBE2H, UBP1, USP48, WAC, WDFY1, WDR19, WWP1, XPO1, YWHAZ, ZBTB38, ZFYVE16, ZNF367, ZNF644, ZRANB1

Column: 13148_2022_1333_MOESM12_ESM.xlsx-GSVA_score_of_cancer_cells-Unnamed_2
Caption: in the 3D-cultured 22RV1 and PC3 cells compared with 2D controls, respectively (Additional file **12**)  Additional file12: Table S4. Analysis of hMeDIP-seq and RNA-seq data of prostate cancer cells
Genes (164): ABCA7, ABTB2, ACER3, ACTN4, ADAM12, ADAM19, AFAP1, AIFM2, AMZ1, ANO1, AP5B1, APBA2, AQP3, ARHGAP31, ARHGAP32, ARID1A, ARID5A, ARNT, ARRDC2, ASS1, ATXN1, B4GALNT2, B4GALT5, BANP, BCOR, BCORL1, CABLES2, CAMSAP3, CAPN2, CARHSP1, CASZ1, CBX2, CCNJL, CCNY, CDCP1, CELSR1, CHSY1, CLIP2, CLSTN3, COL9A3, CREBBP, CYTH4, DAB2IP, DHCR7, DHRS9, DOP1B, DPY19L1, ECE1, ENC1, EPHA2, EPHB4, ERRFI1, ESPN, ESYT2, FLNB, FN1, FNDC3B, FZR1, GCN1, GNAS, GPR107, GRB10, GXYLT2, HECTD4, IGSF3, IQCE, ITGB2, JARID2, KCNK1, KIAA0319, KMT2D, KSR2, LAMA3, LAPTM5, LIMCH1, LMLN, LPIN2, LTBP2, MAP3K9, MAPK8IP3, MBOAT7, MGAT5, MGRN1, MKNK2, MMP13, MPRIP, NADSYN1, NARF, NDST1, NFIX, NFKBIA, NGEF, NPAS2, NRP1, PADI1, PAG1, PCYT1A, PDK3, PHF12, PHF2, PLD1, PLEC, PLEKHG1, PLEKHH3, POLM, POR, PPFIBP1, PPP1R9B, PRKACA, PRRT3, PTAFR, PTPRB, PTPRE, PXDN, RAB40C, RBFOX2, RCOR1, RIN3, RIPK4, RTN4RL2, RUNX1, SEMA6B, SGK1, SH3PXD2A, SIK2, SKI, SLC16A3, SLC22A23, SLC2A6, SLC37A1, SLC39A11, SLC75A1, SORL1, SPRED2, SPTBN1, SRD5A3, SRMS, STK10, STRA6, SULF2, SUN1, SYNPO, TAGLN2, TGFBI, TLN1, TMC6, TMEM45A, TNC, TRIM2, TRPV4, UBE2O, VGF, VPS37C, WBP1L, WNT9A, XXYLT1, ZFPM1, ZKSCAN1, ZMIZ1, ZMYND8, ZNF160, ZNF282, ZNF71, ZSWIM4

Column: 13148_2022_1333_MOESM12_ESM.xlsx-GSVA_score_of_cancer_cells-Unnamed_4
Caption: in the 3D-cultured 22RV1 and PC3 cells compared with 2D controls, respectively (Additional file **12**)  Additional file12: Table S4. Analysis of hMeDIP-seq and RNA-seq data of prostate cancer cells
Genes (7): CABLES2, LUC7L3, NVL, RHOU, TTC13, ZFPM1, ZSWIM4

Column: 13148_2022_1333_MOESM11_ESM.xlsx-Genelist_of_DhMRs-Supplemental_Table_3A_Gene_lists_of_hyper-_or_hypo-DhMRs_affected_of_each_genitourinary_cancer_tissues
Caption: cancer and urothelial carcinomas (Fig. 3A and Additional file 5: Fig. S5A, Additional file **11**)  Additional file11: Table S3. The signatures of tissue hypo or hyper signatures
Genes (904): A2M, ABCA12, ABCA13, ABCA4, ABCG1, ABCG8, ABLIM2, ABLIM3, ACER1, ACKR3, ACOXL, ACP1, ACTRT2, ADAM12, ADAMTS1, ADAMTS12, ADAMTSL3, ADCYAP1R1, ADD2, ADGRE1, ADGRF5, ADGRG5, ADTRP, AEN, AFAP1, AFAP1L1, AGPAT4, AGR2, AHR, AHRR, AKR1D1, ALAS2, ALDOB, ALOX5, ALPK2, ALX4, AMOTL1, ANGPT4, ANGPTL3, ANGPTL4, ANO1, ANTXR1, ANXA2, AP3S1, APBB1IP, APC, APLNR, AQP1, AQP9, ARHGAP22, ARHGAP25, ARHGAP26, ARHGAP36, ARHGAP40, ARHGDIB, ARHGEF10, ARHGEF12, ARL4C, ARNT2, ARSF, ASAP1, ASGR1, ATAD1, ATP10B, ATP13A4, AXL, BARX2, BCAT1, BCL2, BFSP2, BIN2, BMP7, BOC, BPIFB2, BPIFB3, BPIFB4, BPIFB6, BRD7, BSPH1, BST1, BTG3, BUB3, BZW2, C11orf42, C17orf67, C19orf84, C1QB, C1orf105, C1orf162, C1orf87, C3, C3AR1, C3orf22, C5orf47, C5orf63, C8orf74, CABP1, CACNA1F, CACNA1I, CACNA2D4, CACNG2, CALB2, CALCRL, CALHM5, CALN1, CARD16, CASP1, CASP14, CASQ1, CASS4, CAST, CAV1, CAV2, CBFA2T3, CCDC102B, CCDC3, CCDC60, CCDC68, CCDC7, CCDC73, CCDC88A, CCL17, CCL2, CCL3, CCN4, CCR6, CD1D, CD200, CD226, CD36, CD44, CD5, CD53, CD70, CD93, CDCA7L, CDCP1, CDH11, CDH13, CDH22, CDH5, CDIN1, CDKN2A, CDKN2B, CDYL, CDYL2, CELF2, CELF4, CELF5, CEP112, CEP126, CEP128, CES5A, CFAP53, CHAT, CHCHD6, CHST1, CHST11, CHST15, CHSY1, CHSY3, CIMAP1D, CLCA1, CLDN14, CLEC17A, CLEC2B, CLEC9A, CLIC5, CLXN, CMKLR1, CMSS1, COL11A2, COL15A1, COL21A1, COL22A1, COL23A1, COL3A1, COL5A1, COL5A3, COL6A3, COL6A5, COTL1, COX16, CP, CPA4, CPAMD8, CPE, CPEB4, CPNE1, CPNE9, CRHR2, CRTAC1, CRTAM, CRYBB1, CRYBB3, CSF1R, CSF2RB, CST11, CTNNB1, CTNND2, CXCR4, CXXC5, CYP19A1, CYP46A1, CYP4F11, CYP4F2, CYP4F3, CYRIA, CYTH4, DAB2, DAPK2, DCBLD1, DCHS2, DCLK1, DCP2, DDIT3, DDX6, DDX60, DEDD, DEFB116, DEFB119, DENND2B, DENND3, DGAT2, DGKD, DGUOK, DHCR7, DHX9, DIAPH1, DISC1, DKK2, DLC1, DLX5, DMBT1, DNAH10, DNAH17, DNER, DOCK4, DPYSL3, DSG1, DTHD1, DTL, DTNBP1, DTWD1, DUSP10, DUSP16, DUSP22, DUSP6, DYSF, EBF1, EBF2, EBF3, EDIL3, EEF1A2, EEIG2, EFCAB6, EFHC1, EFNB2, EGFR, EHBP1, ELAPOR2, ELK3, ELMO1, ELN, ELOVL2, ELSPBP1, EMB, EMCN, EMSY, ENAH, ENOX1, ENTPD1, EPPIN, ERBIN, ERG, ERICH3, ERICH6B, ETS1, ETV3, EVA1C, EXOC4, F8, FABP6, FAM120B, FAM174A, FAM227B, FAM3D, FAT1, FBLN1, FBLN2, FBN1, FBN3, FBXL7, FCHO2, FHIP1B, FHL5, FILIP1, FLI1, FLT1, FMNL3, FMR1NB, FPR3, FRY, FXYD6, FYB1, FYN, GABBR1, GABBR2, GABRA5, GABRG3, GABRR3, GAS2L3, GAS6, GATA1, GBP2, GBP4, GCNT2, GFRA3, GIMAP1, GIMAP7, GIMAP8, GJA5, GNA15, GNG11, GNG2, GORASP2, GPR139, GPR15LG, GPR173, GPR35, GPR39, GPSM2, GPSM3, GPX3, GRID1, GRIK3, GRM4, GSC, GSG1L, GYPC, H2AC11, H2BC11, HAO1, HCCS, HCLS1, HCRTR2, HDC, HDDC2, HDGF, HDGFL3, HECA, HECW2, HFE, HHEX, HHLA1, HIF1A, HIF3A, HIVEP1, HIVEP2, HLX, HOXA3, HOXD4, HRH1, HRH2, HS3ST4, HTR1E, HTR4, HTRA1, HYDIN, ICA1, IFI16, IFI44L, IFITM10, IFNAR2, IGF2, IGFN1, IGSF22, IL12RB1, IL15RA, IL16, IL1RAP, IL4R, INHBB, INO80C, INPP4A, INPP5D, INS-IGF2, IRAG1, ITGA1, ITGA11, ITGA2, ITGB2, ITM2B, ITPR2, JAK1, JAKMIP3, JAM3, JPH2, KALRN, KCNA3, KCNB1, KCNC1, KCNE3, KCNIP1, KCNJ12, KCNJ15, KCNJ2, KCNJ5, KCNJ6, KCNMB2, KCNN3, KCNQ3, KCNT1, KCNU1, KCTD19, KDR, KIAA0319, KIAA0825, KIF25, KIF2A, KLF12, KLF7, KLHL28, KLK1, KLK13, KLK15, KLK2, KNDC1, KRTAP12-3, KSR2, KYNU, LAIR1, LAMA4, LAPTM5, LCK, LCP1, LCP2, LDB2, LDLRAD3, LDLRAD4, LEF1, LGI4, LGR6, LHFPL6, LHFPL7, LHX6, LIM2, LOC728392, LOXHD1, LPA, LPCAT1, LRRC55, LRRC74A, LRRC8C, LRRK1, LSP1, LURAP1L, LYPLAL1, MAGED1, MALL, MAML2, MAN2A1, MAOA, MAP1B, MAP2, MAP3K1, MAP3K20, MAP3K7CL, MAP4K4, MASP2, MATK, MB, MBD6, MCF2L, MDFIC, MECOM, MEF2C, METTL4, MGAM, MGAT5B, MGLL, MICAL2, MINAR1, MIS18BP1, MLPH, MN1, MND1, MON1B, MPP4, MPPED1, MROH5, MSC, MTUS2, MUC16, MYADM, MYC, MYEOV, MYH13, MYO18B, MYO1B, MYO1F, MYO7A, MYOCD, MYOF, NADK2, NALF2, NAMPT, NAT8, NAV1, NBEA, NBN, NBPF1, NCALD, NCAPH, NCF2, NCF4, NCK1, NCOA7, NEDD4, NEDD9, NEFM, NETO2, NFATC2, NGF, NIBAN1, NID2, NIPSNAP3B, NKG7, NLN, NLRC3, NLRC5, NLRP1, NMD3, NMI, NNMT, NOD2, NOS1, NOTCH4, NPHS1, NPTN, NR3C1, NR5A2, NRIP1, NRN1, NRP1, NRP2, NRROS, NRXN2, NSG2, NSUN6, NTF3, NTM, NUDT4, NWD1, OC90, ONECUT3, OPCML, OSBPL3, OSMR, OSTF1, OTOF, P2RX7, PADI1, PAG1, PAK3, PALD1, PAMR1, PANX1, PAPSS1, PARVA, PARVG, PAX4, PAX7, PCDH15, PCDH17, PCED1B, PCSK1, PDCD1, PDE2A, PDGFRA, PDK1, PFDN1, PFKFB3, PHACTR2, PHACTR3, PHC1, PHC3, PIEZO2, PIK3R1, PIK3R5, PIK3R6, PINX1, PJA2, PKD1L1, PLA2R1, PLAAT3, PLAUR, PLCB1, PLCB4, PLCH1, PLEKHG4B, PLEKHM1, PLK2, PLSCR1, PLVAP, PLXND1, PMP22, PNLIPRP2, PNN, POPDC2, POU6F2, PRCP, PRDM1, PREX1, PREX2, PRG2, PRIMA1, PRKCH, PRMT8, PRR11, PRRC1, PRSS23, PRTFDC1, PSD2, PTGS1, PTPN12, PTPN14, PTPRB, PTPRE, PTPRN2, PTPRO, PTPRR, PXDN, RAB37, RAC2, RAD54B, RAD54L, RAP1B, RAP2A, RAPGEF2, RAPGEF4, RAPGEF5, RASA3, RASEF, RASGRP3, RASSF2, RASSF3, RBFOX1, RBM12, RCBTB2, RET, RFC3, RFTN1, RFTN2, RFX8, RGCC, RGL1, RGS9, RHOBTB1, RHOJ, RICTOR, RIMBP2, RIN3, RIPOR2, RNASET2, RNF144B, RNF145, RNF146, RNF20, RNFT2, ROBO4, RPH3A, RPL39L, RPS6KA2, RSPO4, RTN4, RUNX1, RUNX1T1, RUNX2, RYR1, S100B, SAMD3, SAMHD1, SAXO2, SAXO6, SCARA5, SCEL, SCLT1, SDK2, SDSL, SEMA3D, SEPTIN4, SEPTIN9, SERPINA12, SERPINA9, SERPINB1, SERPINB11, SETD7, SEZ6L, SGTB, SH3GLB1, SH3PXD2A, SH3TC2, SHC2, SHC3, SHC4, SHISA7, SIGLEC5, SIPA1L2, SIRPA, SLAIN2, SLAMF1, SLC15A4, SLC1A3, SLC22A15, SLC24A4, SLC25A53, SLC26A4, SLC26A5, SLC26A7, SLC2A10, SLC2A14, SLC35G2, SLC38A1, SLC39A8, SLC43A3, SLC4A7, SLC5A1, SLC6A11, SLC6A3, SLC8A1, SLCO3A1, SLFN11, SLFN5, SLIT1, SLURP1, SMAD4, SMAD7, SMAD9, SMC6, SMCO4, SMIM17, SMIM3, SOD2, SP140L, SPARC, SPRED1, SRD5A1, SRRM4, SSPN, ST3GAL3, ST8SIA4, ST8SIA5, STAM, STAMBPL1, STARD8, STARD9, STC2, STIM2, STING1, STK10, SUCO, SULF1, SUN3, SUN5, SV2B, SV2C, SYCE1, SYK, SYN1, SYNM, SYNPO2, SYT2, SYT3, TAB2, TACR1, TAFA5, TAL1, TAP1, TAS1R2, TBC1D2B, TBX5, TCF4, TECTA, TEK, TERB1, TES, TFDP1, TG, TGFBI, THBS2, THSD1, TIGAR, TIMP1, TJP1, TM6SF1, TMC7, TMEFF1, TMEM119, TMEM132B, TMEM132C, TMEM132D, TMEM144, TMEM221, TMEM229B, TMEM255B, TMEM270, TMEM71, TMEM72, TMPRSS6, TNC, TNFAIP3, TNFAIP6, TNFAIP8, TNFRSF10D, TNFRSF11A, TNFRSF1B, TNFSF14, TNFSF18, TNFSF9, TNIP1, TNNT3, TOX2, TP53I11, TRAF3IP2, TRAF3IP3, TRAM2, TRAPPC3L, TREML2, TRIM29, TRIM8, TRIO, TRPM8, TRPV3, TSHZ2, TSHZ3, TSPAN15, TSPAN17, TTC21B, TUBGCP3, TXNRD3, UBD, UBE2D2, UBE2QL1, UMODL1, UNC13A, UNC5A, UNC5B, UPF3A, USP24, USP43, UTP18, VASH1, VAV1, VCAM1, VIPR1, VIPR2, VMP1, VSTM1, VSTM2A, VSTM2B, VSTM4, VWA3A, VWC2, VWF, WDFY4, WDHD1, WDR35, WDR37, WFDC8, WHRN, WNT10A, WNT3A, WNT7A, WRN, XRCC5, XRN1, XRRA1, XYLT1, YIF1B, YWHAH, ZBED11, ZBP1, ZCCHC18, ZDHHC14, ZEB1, ZEB2, ZFP2, ZFP36L2, ZFP37, ZNF107, ZNF148, ZNF239, ZNF267, ZNF326, ZNF365, ZNF423, ZNF536, ZNF608, ZNF678, ZNF841, ZNF90, ZNHIT6, ZSCAN16
